Gene lists read by software from the paper's tables and supplementary files (Rummagene). Names were converted to human gene symbols, whatever the organism studied; row order is not kept.

Genes (8): ACKR1, FPR2, JUN, PTGS2, TNFRSF1A, LTBR, CYLD, RASGRP1
Column: 12920_2022_Article_1375.nxml--Target_Gene
Caption: networks (Fig. 7F). A total of 17 SNP locations were identified (rs1165649618, rs753033941, rs111835650, rs135390**2**)  SNPs predicted to potentially affect miRNA bindingACKR1CYLDFPR2JUNLTBRPTGS2RASGRP1TNFRSF1A

Paper: PMC9585797
